Paper: PMC11515116
Gene lists read by software from the paper's tables and supplementary files (Rummagene). Names were converted to human gene symbols, whatever the organism studied; row order is not kept.

Column: 40478_2024_1879_MOESM3_ESM.xlsx-NGY-P-Unnamed_6
Genes (42): ADGRV1 AFDN BMP10 CLIP2 CRYBG3 DNAH3 DRICH1 FAT3 FOXD4L4 FOXD4L5 FOXF1 FYB2 GAPDH IDH1 KCNJ15 KDM3B KMT2D LRP1B MAML3 MFSD6L MYOCD OR1S2 OR2A25 OR5J2 OTX1 PPARGC1B PTDSS2 RGS3 RSRC1 SLC10A2 SLC5A11 ST3GAL6 STK33 TNP2 TNRC18 TP53 TTC39B UGT1A3 USF3 VCX3A ZBTB21 ZFHX3

Column: 40478_2024_1879_MOESM3_ESM.xlsx-NGY-R1-Gene_refGene
Genes (41): ABRA ADGRV1 AIM2 ANKRD30A ATRX BMP10 CD93 CDT1 CHERP CLIP2 CRYBG3 DNAH3 FOXD4L4 FYB2 GALNT6 IDH1 IMP3 IRAK1 IRX4 KCNJ15 KDM3B LRP1B ONECUT2 OR12D2 OR1S2 OTX1 PSMB6 PTDSS2 RSRC1 STK33 STX11 TMEM120A TMEM250 TNP2 TNRC18 TP53 TREML2 TTC39B USF3 VCX3A ZBTB21

Column: 40478_2024_1879_MOESM3_ESM.xlsx-NGY-R2A-Gene_refGene
Genes (78): ADGRV1 ALX1 AMBRA1 CDK14 CLIP2 COBL CRYBG3 CSGALNACT1 DNAH3 EDC4 EPHA8 F13A1 FAM186A FANCA FNDC4 FOXD4L4 FYB2 GABRR2 GAS2L2 GEN1 GIMD1 GXYLT2 HIC2 HNF1A HOXA2 IDH1 JAML JCAD KRT5 KRT9 KRTAP5-5 LRP1B LRRK2 LTBP2 MALRD1 MAP3K4 MDN1 MGAM2 MUC22 MYT1L NCR2 NFKBID OBSCN ONECUT2 OR1S2 OR4D9 PALD1 PDIA4 PEX14 PLB1 PSMB6 PTDSS2 RBFA RET RSRC1 SCN11A SETD3 SRP14 SRRT STAT5B TMEM132E TMEM229A TNP2 TNRC18 TP53 TRAIP TTC39B TTN UNC45B USF3 VANGL1 WNK2 ZBTB21 ZNF653 ZNF678 ZNF703 ZNF729 ZNF860

Column: 40478_2024_1879_MOESM3_ESM.xlsx-NGY-R2B-Gene_refGene
Genes (81): ABCG2 ADGRV1 AMBRA1 ANKRD30A APBB1IP ATRX BCKDK CCDC150 CEL CLIP2 CRYBG3 CSGALNACT1 DCAF11 DNAH3 ELAVL3 ELOA EPHA8 F2RL3 FAM186A FAM209B FER1L6 FOXD4L4 FOXD4L5 FOXK2 FYB2 GABRR2 GALNT14 GIMD1 HIC2 IRAK3 JCAD KIAA0753 KIF3B KRT5 KRT9 LGI2 MATN1 MBD4 MDN1 MGAT4C MKI67 MUC19 MUC4 MX2 MYO5B MYT1L NFKBID NLN OR10AG1 OR1S2 OR2AK2 PLB1 PPIA PTDSS2 R3HDM2 RASGEF1A RBFA RSRC1 SETD3 STUM TMPRSS13 TNP2 TNRC18 TP53 TRIM2 TRPM6 TTC39B TTLL11 TTN USF3 VCX3A WNK2 ZBTB21 ZNF208 ZNF254 ZNF678 ZNF703 ZNF724 ZNF729 ZNF735 ZNF99
